Source: Rummagene, which extracts columns of genes from supplementary tables. Genes are given as human symbols even where the study used another organism, and not in the table's order.

Genes (1865): A2M, AAAS, AAMP, AAR2, AARD, AARS1, ABCA12, ABCB1, ABCF3, ABHD4, ABI3, ABR, ACAA1, ACADVL, ACAP1, ACBD7, ACP5, ACSF3, ACSS2, ACTR1A, ACTR1B, ADA, ADAM23, ADAP2, ADCK1, ADCK2, ADCY1, ADCY3, ADGRG5, ADHFE1, ADM, ADM2, ADORA2A, ADRM1, AFF3, AGBL5, AHNAK, AHR, AIFM2, AKAP5, AKAP8L, AKNA, AKR1A1, AKT1S1, AKT2, ALAS1, ALDH4A1, ALDOA, ALDOC, ALG10, ALG6, ALOX5, AMBRA1, AMOT, AMPD2, ANAPC2, ANKRD37, ANKRD52, ANLN, ANO9, ANP32E, ANXA1, ANXA11, ANXA6, AP1B1, AP1M1, AP2S1, AP3S1, AP5B1, APEH, APEX2, APOBEC3C, APOBEC3D, APRT, AQP3, ARF5, ARFGAP1, ARFGAP2, ARFIP2, ARFRP1, ARG2, ARHGAP1, ARHGAP11A, ARHGAP11B, ARHGAP18, ARHGAP23, ARHGAP24, ARHGAP26, ARHGAP29, ARHGAP30, ARHGAP31, ARHGAP44, ARHGAP45, ARHGAP9, ARHGEF1, ARHGEF11, ARHGEF2, ARHGEF25, ARHGEF28, ARID5A, ARID5B, ARL17A, ARL2, ARL4A, ARL6IP4, ARMC7, ARMCX4, ARMCX6, ARPC4, ARRDC2, ASNS, ASPH, ASPM, ASS1, ATAD2, ATAD5, ATF3, ATF4, ATF5, ATG101, ATG4C, ATG9A, ATOSB, ATOX1, ATP13A1, ATP5MC2, ATP5MF, ATP6AP1, ATP6V0D1, ATP6V1F, ATP8B2, ATXN1, ATXN2L, ATXN7L3, AUP1, AXIN2, B4GALT3, BABAM1, BAG2, BAIAP2L1, BAK1, BATF, BATF3, BAX, BAZ2A, BCAP31, BCAS3, BCAT2, BCKDK, BCL2L1, BCL2L14, BCL7A, BECN1, BET1L, BEX2, BEX5, BHLHE41, BIN1, BIN3, BLK, BLOC1S1, BLOC1S3, BMF, BMP6, BRCA1, BRCA2, BRI3, BRI3BP, BRIP1, BRMS1, BSDC1, BST2, BTBD2, BTG1, BTNL9, C11orf68, C18orf54, C19orf53, C1GALT1, C1QTNF6, C1S, C1orf115, C1orf122, C1orf21, C5AR1, C9orf40, CA2, CAAP1, CABIN1, CABYR, CACNA1D, CACNB1, CACYBP, CAD, CADM1, CALCOCO1, CALM3, CAMTA2, CAPG, CAPN1, CAPN3, CAPNS1, CARD11, CARD6, CARM1, CARMIL1, CARMIL2, CARS1, CASP8AP2, CASR, CBLN3, CBS, CBX7, CCDC121, CCDC138, CCDC15, CCDC150, CCDC152, CCDC159, CCDC18, CCDC32, CCDC34, CCDC73, CCDC85A, CCDC92, CCDC97, CCL22, CCL3, CCL3L3, CCL4L2, CCL5, CCNA2, CCND1, CCNE2, CCP110, CCR9, CCS, CD19, CD1D, CD200R1, CD22, CD27, CD28, CD2BP2, CD37, CD38, CD40, CD44, CD52, CD63, CD74, CD79A, CD79B, CD81, CD82, CD9, CD99L2, CDC14B, CDC34, CDC37, CDC42BPA, CDC42BPB, CDC42EP4, CDC42SE1, CDC45, CDC6, CDC7, CDCA2, CDIP1, CDK1, CDK10, CDK16, CDK4, CDK9, CDKN1A, CDKN3, CEACAM1, CELSR1, CELSR3, CENPA, CENPE, CENPI, CENPK, CENPN, CENPP, CENPQ, CENPT, CENPU, CENPW, CEP128, CEP152, CEP55, CEP57L1, CEP72, CEP97, CERS4, CES3, CFAP57, CFAP69, CFL1, CHAC1, CHAC2, CHEK1, CHMP1A, CHMP2A, CHORDC1, CHPF2, CHRNE, CIAO3, CIB1, CIC, CIITA, CIMAP3, CIP2A, CIZ1, CKAP2, CKB, CKS2, CLASRP, CLCN7, CLDN15, CLEC2B, CLIP2, CLIP3, CLK3, CLN3, CLPTM1, CLSPN, CLSTN1, CLSTN3, CMKLR1, CMTR1, CNDP2, CNKSR2, CNN2, CNNM4, CNOT12, CNP, CNPPD1, CNPY3, CNR2, CNTNAP1, COASY, COL4A4, COL9A2, COL9A3, COMMD8, COPZ2, COQ3, COQ8B, CORO1A, COX14, COX20, COX4I1, COX6B1, COX8A, CPSF4, CPT1B, CPXM1, CREB3L1, CREG1, CRTC2, CRY2, CRYL1, CSE1L, CSF1, CSNK1D, CSRNP1, CSRP2, CST3, CSTB, CTBP1, CTC1, CTDSP1, CTDSP2, CTH, CTIF, CTSA, CTSD, CTSH, CTSK, CTSZ, CUEDC2, CUL7, CUL9, CXCL12, CXCR5, CXXC1, CXXC4, CXorf65, CYB561A3, CYB5R2, CYB5R3, CYBC1, CYC1, CYCS, CYFIP2, CYRIA, CYTH2, CYTH4, DAGLB, DAPK1, DBF4, DBNL, DCAF11, DCAKD, DCK, DCPH1, DCPS, DCTN1, DCTN2, DCTN3, DDB1, DDB2, DDIAS, DDIT3, DDT, DDX23, DDX39A, DDX56, DEDD2, DEF6, DENND1C, DENND3, DENND4B, DENND5A, DENND6B, DEPDC1, DEPDC4, DESI1, DGAT1, DGKA, DGKG, DGKI, DHCR7, DHDDS, DHFR, DHPS, DHRS4, DHX38, DIAPH3, DIXDC1, DLG5, DLGAP4, DLGAP5, DMC1, DMD, DMGDH, DMKN, DMPK, DMWD, DNA2, DNAH1, DNAJB2, DNAJB5, DNAJC14, DNAJC25, DNAJC4, DNAJC6, DNASE2, DNHD1, DNM2, DOCK4, DOCK9, DOK1, DPF2, DPH1, DPH7, DPP3, DPP9, DPY19L1, DPYSL2, DRAP1, DRG2, DSCC1, DTL, DTNBP1, DTX1, DTX3, DUS1L, DUSP2, DUT, E2F8, EAF2, EBP, ECH1, ECHDC3, ECI1, ECT2, EDC3, EDC4, EDEM2, EDF1, EEF1D, EEF1E1, EEF1G, EEF2, EEIG1, EFCAB11, EFHD2, EGLN1, EGLN2, EHBP1L1, EHD1, EID3, EIF1, EIF2D, EIF3D, EIF3F, EIF3G, EIF3I, EIF3K, EIF3L, EIF6, ELF4, ELL3, ELMOD2, ELOF1, ELP5, EML3, EMP3, ENAM, ENO3, ENOSF1, ENOX1, ENPP6, ENTPD6, ENTPD7, ENTREP2, EOLA2, EPHB1, EPHX2, EPOP, EPS15L1, ERAL1, ERAP2, ERCC1, ERCC2, ERCC6L, ERGIC3, ERI1, ERICH3, ERN1, ERO1A, ERP29, ESCO2, ESYT1, ETHE1, ETV3L, EXD3, EXO1, EXOC6, EXOC7, EXTL2, F2R, F8A1, FAAH2, FADS2, FAHD2A, FAHD2B, FAM111B, FAM167A, FAM171B, FAM219B, FAM234A, FAM3C, FAM43A, FAM50A, FANCB, FANCI, FANCM, FANK1, FARP1, FARSA, FASTKD4, FAU, FBL, FBN1, FBRS, FBXO41, FBXO44, FBXO5, FBXO6, FBXW4, FCER2, FCMR, FCRL2, FCRL4, FDPS, FEN1, FERMT3, FGGY, FHIP2B, FHL3, FHOD1, FIBP, FIGNL1, FIRRM, FIS1, FKBP7, FLII, FLNA, FLOT2, FLVCR2, FLYWCH1, FMNL1, FMNL2, FMNL3, FOXO3, FOXP4, FPGS, FRMPD2, FRRS1, FTH1, FTL, FTSJ3, FURIN, FXR2, FXYD5, G2E3, GAB2, GABARAP, GABRA4, GALE, GANAB, GAPDH, GAS7, GBA2, GBE1, GBF1, GBP3, GBP4, GCN1, GCSH, GDI1, GET3, GFUS, GGH, GGTA1, GIMAP4, GIMAP8, GINS1, GIPR, GIT1, GLB1, GLB1L, GLDC, GLIS3, GLMN, GLMP, GMCL1, GMFG, GMIP, GMNN, GNAI2, GNB2, GNGT2, GOLM1, GOT1, GPATCH11, GPI, GPKOW, GPN2, GPN3, GPR108, GPR15, GPR153, GPR155, GPR160, GPR18, GPR55, GPX1, GPX4, GRAMD1A, GRHPR, GRINA, GRIPAP1, GRK2, GRK6, GRN, GRWD1, GSDMB, GSDME, GSTK1, GSTM4, GSTP1, GSTZ1, GTF2F1, GTPBP1, GTPBP2, GTPBP8, H1-2, H2BC21, H6PD, HACD1, HAT1, HAUS6, HAVCR2, HAX1, HCAR2, HCAR3, HCK, HCLS1, HDAC3, HDAC5, HDAC6, HDAC9, HDGFL2, HDGFL3, HECTD3, HELLS, HELZ2, HEXA, HGF, HILPDA, HINT2, HK2, HM13, HMG20B, HMGA1, HMGB1, HMGB2, HMGCL, HMGN2, HMGXB3, HMMR, HMOX1, HNRNPF, HOOK3, HOXB9, HPRT1, HPS1, HPS6, HSD17B10, HSH2D, HSPA4L, HSPH1, HTRA2, HUWE1, HYOU1, ICAM1, ICAM3, ID2, IDH2, IDH3B, IDH3G, IER2, IER3IP1, IFFO1, IFFO2, IFI35, IFITM1, IFITM2, IFT140, IFT70A, IGBP1, IGF2R, IGFLR1, IKBIP, IL11RA, IL12B, IL12RB1, IL18BP, IL18RAP, IL1R1, IL1R2, IL23A, IL2RA, IL32, IL4I1, IL4R, IL6, IL6R, ILK, IMP4, IMPDH2, ING4, INHBE, INKA2, INO80B, INO80E, INPP5D, INPP5K, INPPL1, INSIG2, INTS13, INTS5, IP6K1, IPMK, IPO13, IRAK2, IRF1, IRF3, IRF5, IRF7, ITGA1, ITGA4, ITGAL, ITGB7, ITGB8, ITPA, ITPK1, ITPKC, ITPR3, IVD, JAG1, JAK3, JAM3, JMY, JUNB, KAT2A, KAT8, KBTBD7, KCNAB2, KCNC3, KCNC4, KCND1, KCNIP2, KCNMA1, KCNMB2, KCNN4, KCP, KCTD11, KCTD2, KDM4A, KDM5C, KIAA0825, KIF11, KIF13A, KIF14, KIF15, KIF18A, KIF18B, KIF1C, KIF20B, KIF21B, KIFC2, KLF5, KLF7, KLHDC9, KLHL14, KLHL22, KLK1, KMT2B, KMT2D, KNL1, KRI1, KSR1, L1TD1, LACTB2, LAMTOR1, LAMTOR2, LAMTOR4, LARGE1, LARP6, LDB1, LDLR, LENG8, LGALS1, LGALS9, LGR4, LGSN, LHFPL6, LILRA4, LIMK1, LIN7A, LIN9, LMAN2, LMBR1L, LMNA, LNPK, LOC389831, LOC728392, LOC728743, LONP1, LOXL2, LOXL3, LPAR2, LPGAT1, LRCH4, LRP10, LRP6, LRP8, LRR1, LRRC20, LRRC37A, LRRC37A2, LRRC41, LRRC49, LRRC4C, LRRC58, LRRC61, LRRC8B, LRRC8C, LRRCC1, LRSAM1, LSAMP, LSM11, LSM4, LSP1, LSS, LTB4R, LY6E, LY9, LYPD6B, LYRM7, LYSMD3, LZIC, LZTFL1, M6PR, MACC1, MACF1, MACIR, MAD1L1, MAD2L1, MAD2L2, MAF1, MAGOHB, MAL, MAN1B1, MAN2B1, MAN2C1, MAP1LC3B2, MAP2K2, MAP2K3, MAP3K12, MAP3K13, MAP3K14, MAP4K1, MAP4K2, MAP7D1, MAP7D2, MAPK12, MAPK3, MAPKAPK2, MAPKBP1, MARCKSL1, MARK4, MAST2, MAST3, MBLAC2, MBOAT7, MCM10, MCM4, MCRS1, MCTP2, MDH2, MEA1, MED12, MED22, MED24, MEF2B, MEF2D, MEIS2, MELK, MET, METTL1, METTL25B, MFNG, MFSD2A, MGAT4B, MGRN1, MGST3, MICAL1, MICALL1, MIEN1, MIF4GD, MIMS1, MINDY2, MINK1, MIS18A, MKRN3, MLF2, MLLT6, MMS22L, MND1, MOB3A, MOB3C, MOGS, MORN4, MOV10, MOXD1, MPHOSPH9, MRPL10, MRPL12, MRPL14, MRPL38, MRPL49, MRPS12, MRPS16, MRPS18A, MRPS2, MRPS21, MRPS34, MRTFA, MSC, MSH2, MSMP, MSRB2, MSRB3, MTA2, MTARC2, MTBP, MTCL2, MTFP1, MTFR2, MTHFR, MTMR14, MTX1, MVD, MVK, MVP, MXRA7, MYBBP1A, MYCL, MYDGF, MYEOV, MYG1, MYL6, MYL6B, MYO18A, MYO1C, MYO1G, MYO3B, MYO5B, MYO9B, MZB1, MZT1, NAA10, NAA15, NAA16, NADSYN1, NAGA, NAGK, NANP, NAP1L2, NAPA, NAT9, NAV1, NAXE, NBEAL2, NBPF10, NBPF15, NBPF9, NCALD, NCAPG, NCAPG2, NCDN, NCF1, NCF4, NCSTN, NDC1, NDC80, NDST2, NDUFAF3, NDUFB11, NDUFB6, NDUFB8, NDUFB9, NDUFS2, NDUFV1, NECAP2, NEDD4L, NEFH, NEIL3, NEK2, NEK8, NELFB, NENF, NET1, NEURL3, NEURL4, NEUROG2, NEXN, NFATC1, NFATC2, NFE2L1, NFKB2, NFKBID, NFKBIE, NIPAL4, NIPSNAP1, NISCH, NIT1, NKAPL, NKIRAS2, NLE1, NLRC5, NLRP1, NLRP11, NLRP14, NMT1, NMT2, NOL4L, NOMO2, NOP10, NOP53, NOTCH2, NPR2, NPRL2, NR1H2, NR2C2AP, NRG2, NRG4, NRIP1, NRL, NRN1, NRROS, NRSN2, NSMCE3, NT5C3B, NUCB1, NUCB2, NUDCD3, NUF2, NXF1, OASL, OCEL1, OGDH, OIP5, ORC6, ORMDL3, OS9, OSBPL7, OST4, OTOGL, OTUB1, OTUD5, OVGP1, OXLD1, P2RX4, P2RX7, P3H2, P4HA1, P4HB, PACS1, PALLD, PAPLN, PAQR7, PARP6, PARPBP, PARVB, PARVG, PATJ, PAX5, PBK, PBXIP1, PCED1A, PCGF1, PCIF1, PCK2, PCLAF, PCNA, PCSK7, PCYT2, PDAP1, PDE1B, PDE1C, PDGFA, PDK2, PEA15, PEG10, PES1, PFDN5, PFKL, PFN1, PGGHG, PGM2L1, PHB2, PHF1, PHGDH, PHKG2, PHYKPL, PI4K2A, PI4KB, PIGR, PIGT, PIGW, PIK3AP1, PIK3C2B, PIK3R2, PILRA, PIM2, PIM3, PINK1, PIP5K1C, PIPOX, PITPNA, PKHD1L1, PKIA, PKM, PKN1, PLAAT4, PLAGL2, PLBD2, PLCG1, PLCG2, PLD2, PLD3, PLEKHF2, PLEKHJ1, PLEKHM2, PLEKHO2, PLIN3, PLK3, PLK4, PLOD3, PLP2, PLXNA3, PLXNB1, PLXNB2, PM20D2, PMS1, PMVK, PNKD, POFUT4, POGLUT3, POLD2, POLD4, POLDIP2, POLDIP3, POLE2, POLG, POLN, POLQ, POLR2A, POLR3D, POLR3G, POMGNT1, POMZP3, POPDC2, POTEF, POU2F3, POU6F1, PPAN, PPCDC, PPFIA4, PPM1G, PPM1M, PPOX, PPP1CA, PPP1R12C, PPP1R15A, PPP1R3B, PPP1R9B, PPP2R1A, PPP2R5B, PPP2R5D, PPP4C, PPP4R4, PQBP1, PRCC, PRDX2, PRDX5, PREB, PRELID1, PRG2, PRIM1, PRKACB, PRKCD, PRKCSH, PRKD2, PRKD3, PRMT1, PRMT2IP, PRPF19, PRPF6, PRPF8, PRRG4, PRSS16, PSAP, PSD4, PSENEN, PSMB3, PSMB6, PSMD2, PSMD3, PSMD4, PSMD8, PSMG3, PTDSS2, PTGER2, PTGES2, PTGS2, PTK2B, PTMS, PTP4A3, PTPA, PTPN14, PTPN18, PTPN22, PTPN23, PTPN6, PTPN7, PTPRK, PTPRO, PTRHD1, PUF60, PUS7L, PXDC1, PYCR1, QPCT, QPRT, QSOX1, R3HCC1, R3HDM4, RAB11FIP4, RAB1B, RAB35, RAB37, RAB40B, RABGGTA, RACK1, RAD51AP1, RAD54B, RAD54L2, RALGDS, RALY, RANBP10, RANBP3, RANGAP1, RAPGEF1, RASAL2, RASAL3, RASGRF1, RBBP8, RBL1, RBM10, RCC1L, RECQL5, RELB, RELT, RFC3, RFC4, RFC5, RGMB, RGPD4, RGS20, RGS6, RGS9, RHBDD2, RHBDF2, RHOBTB1, RHOC, RHOG, RIC8A, RILPL2, RIMS3, RIPOR1, RMI1, RNASEH2B, RNF113A, RNF123, RNF135, RNF167, RNF181, RNF187, RNF40, ROMO1, RP2, RPL10, RPL10A, RPL11, RPL12, RPL13, RPL13A, RPL14, RPL18, RPL18A, RPL19, RPL26, RPL27, RPL27A, RPL28, RPL29, RPL3, RPL32, RPL36, RPL37, RPL37A, RPL7A, RPL8, RPLP0, RPP25L, RPP40, RPS10, RPS11, RPS14, RPS15A, RPS16, RPS17, RPS19, RPS19BP1, RPS2, RPS21, RPS3, RPS5, RPS6, RPS6KA1, RPS6KA2, RPS9, RPSA2, RRM1, RRM2, RRP9, RTCB, RTL6, RUFY4, RUMY1, RUMY4, S100A13, S100A4, S100A6, S1PR2, SAMD12, SAP30, SARM1, SART1, SASH3, SASS6, SAT2, SCAMP2, SCAMP3, SCAMP4, SCAP, SCIMP, SCIN, SCYL1, SDC3, SDHA, SDHAF1, SEC24C, SEC31B, SELPLG, SEMA4A, SEMA4C, SEMA5A, SEMA7A, SEPTIN3, SERF2, SERGEF, SERPINA1, SERPINB1, SESN2, SESTD1, SETD1A, SETD9, SF3A2, SF3B5, SFXN3, SGCB, SGO1, SGO2, SGSM2, SGSM3, SGTA, SH2D3C, SH3BGRL3, SH3BP1, SH3BP2, SH3GLB2, SHCBP1, SHKBP1, SHMT2, SIGMAR1, SIRAL2, SIRPA, SIRT2, SIRT3, SIT1, SKA1, SKA3, SKIL, SKP2, SLAIN1, SLC10A2, SLC12A4, SLC15A3, SLC16A13, SLC1A5, SLC25A1, SLC25A23, SLC25A25, SLC25A30, SLC25A39, SLC27A2, SLC29A2, SLC2A6, SLC35A4, SLC35B2, SLC35D2, SLC35E2B, SLC35G1, SLC35H1, SLC38A5, SLC38A7, SLC39A1, SLC39A3, SLC3A2, SLC41A1, SLC41A3, SLC43A1, SLC44A1, SLC44A2, SLC4A2, SLC4A5, SLC5A3, SLC6A16, SLC6A20, SLC75A1, SLC7A11, SLC7A5, SLC7A6OS, SLC7A7, SLC9A1, SLC9A5, SLF1, SLFN11, SMAP2, SMARCD2, SMC2, SMC4, SMC5, SMG5, SMG9, SMPD1, SMPD2, SMURF1, SND1, SNRNP200, SNRNP70, SNRPD2, SNX11, SNX16, SNX20, SNX8, SOCS2, SOCS3, SORBS2, SOX6, SP4, SPATA18, SPATA31D1, SPC25, SPCS2, SPIB, SPIN4, SPINT1, SPINT2, SPR, SPRED1, SPRY1, SPTSSA, SQSTM1, SRA1, SRC, SRCAP, SREBF1, SREBF2, SRF, SRGAP3, SRM, SSR2, SSR4, ST6GALNAC6, STAG3, STARD13, STARD3, STAT2, STAT5A, STAT5B, STAT6, STEAP1B, STIL, STIM1, STK10, STK11, STK16, STK17B, STK25, STK40, STRIP1, STS, STUB1, STX10, STX4, STX5, STXBP2, STYXL1, SUGP1, SUN2, SUPT5H, SUPT6H, SURF1, SUV39H2, SYCP2, SYMPK, SYNGR2, SYNGR3, SYNM, SYNPO, SYNPO2, SYNPO2L, SYT17, SYVN1, SZT2, TAF10, TAF5, TAF6, TAGLN2, TANGO2, TARS2, TBC1D10B, TBC1D13, TBC1D17, TBC1D22A, TBC1D4, TBC1D9, TBKBP1, TCEAL9, TCF25, TCIRG1, TECPR1, TECR, TENM2, TESK2, TEX264, TEX30, TFE3, TFEB, TFIP11, TGFB1, TGM2, THAP4, THBS3, THEMIS2, THNSL2, THOC5, THOP1, THTPA, TICRR, TIMM17B, TIMM21, TIMM8A, TIMP1, TIPE1, TIPE2, TIPIN, TKFC, TKT, TLE5, TLN1, TLR9, TM7SF2, TMBIM1, TMC6, TMED3, TMED9, TMEM101, TMEM120A, TMEM129, TMEM132B, TMEM140, TMEM147, TMEM185A, TMEM214, TMEM25, TMEM256, TMEM259, TMEM263, TMEM38A, TMEM42, TMEM63A, TMEM63B, TMEM8B, TMEM9, TMEM94, TMOD2, TMPO, TMSB10, TMX1, TNFAIP2, TNFRSF10B, TNFRSF14, TNFRSF1B, TNFRSF8, TNFSF12, TNFSF8, TNIP1, TNIP2, TNIP3, TNS3, TOM1L2, TOMM7, TOP1MT, TP53INP2, TPBG, TPCN1, TPRG1, TPRKB, TRAF1, TRAF4, TRAF7, TRAFD1, TRAM2, TRAP1, TRAPPC1, TRAPPC9, TREML2, TRIB3, TRIM28, TRIM56, TRIP10, TRIP13, TRIR, TRMT10A, TRPT1, TRPV2, TSC2, TSC22D4, TSEN54, TSHZ2, TSPAN11, TSPAN17, TSPAN33, TSTD1, TTC21A, TTC38, TTK, TUBA8, TUBB6, TUBGCP5, TUBGCP6, TUFM, TUT1, TVP23A, TXNDC5, TYK2, TYMP, U2AF1L4, UAP1L1, UBA1, UBA52, UBA7, UBB, UBC, UBE2M, UBL7, UBR4, UBXN1, UBXN11, UBXN6, UCHL5, UCP2, UHRF1, ULBP1, ULK3, UNC119, UNC13D, UNC45A, UNC93B1, UPB1, UQCRC1, UQCRHL, URM1, USE1, USF2, USP1, USP11, USP19, USP20, USP35, USP5, UXT, VAMP2, VAMP8, VAT1, VAV1, VCP, VMAC, VPS11, VPS16, VPS18, VPS25, VPS33B, VPS4A, VPS51, VRK1, VRK3, WARS1, WAS, WASHC2A, WBP2, WDFY3, WDFY4, WDHD1, WDR1, WDR45, WDR54, WDR59, WDR6, WDR83OS, WDTC1, XKR9, XKRX, XRCC2, XYLT2, YARS1, YIPF3, YJU2B, YKT6, YPEL3, YY2, ZBED2, ZBED8, ZBTB32, ZBTB7B, ZC2HC1A, ZC3H12A, ZER1, ZFHX4, ZFP36, ZFYVE19, ZFYVE27, ZGRF1, ZMYM3, ZNF100, ZNF112, ZNF124, ZNF180, ZNF214, ZNF257, ZNF367, ZNF391, ZNF43, ZNF486, ZNF492, ZNF519, ZNF526, ZNF580, ZNF581, ZNF654, ZNF675, ZNF681, ZNF682, ZNF687, ZNF714, ZNF726, ZNF730, ZNF76, ZNF768, ZNF821, ZNF823, ZNF829, ZNF85, ZNF862, ZNF93, ZNFX1, ZSCAN30, ZSWIM4, ZSWIM8, ZWILCH, ZWINT, ZYG11A, ZYX
Column: 13578_2022_754_MOESM4_ESM.xlsx-Lymphoblasts-Gene_name; 13578_2022_754_MOESM7_ESM.xlsx-common_RNA-Seq_tissues-LCLs_3

Genes (768): ABCB4, ABHD12B, ABTB3, ACAN, ACCS, ACP6, ACSS1, ACSS3, ACVR1, ADAM32, ADAMTS1, ALDH1A2, ALPK2, AMBN, AMOT, AMPD3, ANKRD13A, ANKRD18A, ANKRD18B, ANKRD33B, ANO10, AOX1, AP3B1, APAF1, APLF, APLNR, APOBEC3C, APOBEC3F, APOBEC3G, APOD, APOL6, AQP1, AQP4, ARGFX, ARHGAP15, ARHGAP19, ARHGEF15, ARSG, ASB4, ASB9, ASIC2, ASTN1, ATF7IP2, ATIC, ATL3, ATP10A, ATP11A, ATP23, ATP2B2, ATP8A2, AUTS2, AVIL, AXL, B2M, B4GALT1, B4GALT4, BBOX1, BBX, BEAN1, BHLHE41, BICC1, BMP3, BMPER, BNC1, BRDT, BST2, BTN2A2, BTN3A1, BTN3A2, BTN3A3, C1QTNF7, C1orf115, C22orf31, C2CD2, C2orf66, C3, C5orf34, CA4, CABYR, CACNG3, CAPN6, CASP10, CASP8, CASQ1, CASQ2, CATSPERB, CAV1, CAVIN2, CBLN2, CCDC122, CCDC163, CCDC170, CCDC69, CCK, CCN4, CCNE1, CD302, CD36, CD44, CD55, CD70, CD9, CDC20B, CDCA7L, CDH1, CDKL5, CEACAM1, CEMIP, CFAP126, CFAP20DC, CFAP263, CFAP47, CFAP95, CFP, CHI3L2, CHMP4C, CIMIP5, CLDN10, CLDN7, CLMN, CLMP, CLXN, CMPK2, CMTM4, CMTM7, CNKSR3, CNTNAP4, COL14A1, COL15A1, COL3A1, COL5A2, CORO2A, CPED1, CPXM2, CRH, CRIPTO, CRIPTO3, CRISPLD2, CSRNP2, CTCFL, CTSL, CXCL10, CXCL14, CXCL3, CYB5R2, CYBRD1, CYP26A1, CYP27B1, CYP2S1, CYP39A1, CYSLTR2, DAZL, DCLK2, DDR1, DDR2, DDX39B, DDX3Y, DDX60, DDX60L, DEPTOR, DGKG, DHX58, DIPK1C, DIXDC1, DKK2, DLC1, DLX1, DMC1, DMRT3, DNAH11, DNAJA4, DOCK9, DOK3, DPF3, DPPA2, DPPA3, DPPA4, DPT, DRC1, DRC11, DSC1, DSC2, DSC3, DSG2, DSG3, DTX3L, DUSP4, DYNLL1, EBF1, ECHDC2, EEIG2, EFHC2, EGFL6, EGFR, EIF1AY, EIF2AK2, ELF3, ELF4, ELK3, EMX2, EN2, ENC1, ENPP2, EPAS1, EPB41L2, EPCAM, EPHB1, EPSTI1, ERAP1, ERBB3, ERG, ESRP1, ESRRB, ETS2, EVC2, EWSR1, F11R, F2RL1, FA2H, FAM153A, FAM163A, FAM20A, FAM216B, FAM81B, FAXDC2, FBN1, FBN2, FBXO17, FERMT1, FGF1, FGFR2, FILIP1, FKBP5, FLG, FLI1, FLT1, FMN1, FMOD, FOLH1, FOXA1, FOXA2, FOXD1, FOXF2, FRAT2, FRMPD4, FRRS1, FST, FUT4, GAD2, GALNT5, GALP, GATA3, GATA6, GCNA, GDF3, GLDC, GPD2, GPR160, GPR39, GPR4, GRAMD2A, GRB14, GREM1, GRM8, GRTP1, GSTM1, GSTO1, GSTO2, GTF2H4, GTF2IRD2B, GXYLT2, H1-0, H2BC5, HAND1, HAND2, HAPLN1, HAUS4, HBP1, HDAC9, HELB, HENMT1, HERC5, HERC6, HES7, HEY2, HGF, HHLA1, HMGB2, HNMT, HNRNPAB, HNRNPM, HOATZ, HOOK1, HOXA1, HOXA11, HOXA2, HOXC10, HOXC4, HOXD1, HOXD4, HOXD8, HPGD, HPS3, HPSE2, HS3ST2, HSPA4L, HTR1D, HTR2C, HTR7, HTRA3, IFI16, IFI27, IFI44, IFI44L, IFI6, IFIH1, IFIT1, IFIT2, IFIT3, IFNLR1, IGDCC4, IGFL2, IGFN1, IGSF10, IKZF1, IL13RA2, IL16, INHBA, INPP4B, INSM1, IRF6, IRS4, IRX2, ITGA9, ITIH2, ITM2A, KANK4, KCNA2, KCNA5, KCNAB1, KCNB1, KCNC2, KCNE4, KCNK1, KCNK9, KCNS3, KDM5D, KHDC1L, KHDRBS2, KIAA1217, KLF9, KLHL3, KLKB1, L1TD1, LACC1, LAMA3, LAMB1, LANCL2, LCP1, LDAF1, LDB2, LEFTY2, LHX9, LIN28A, LIPH, LITAF, LMX1A, LNPEP, LOX, LOXL4, LPAR5, LRIG3, LRP1B, LRRC37A3, LXN, MAMDC2, MAP3K19, MARVELD2, MBP, MEIS2, MERTK, MEST, MET, MICA, MITF, MKX, MLIP, MME, MMRN2, MN1, MOBP, MPZL2, MS4A8, MTA3, MTARC1, MTARC2, MUC20, MX1, MX2, MYBPC1, MYH15, MYH3, MYLK, MYO3A, MYOZ3, NANOG, NANOS2, NAPEPLD, NCCRP1, NCOA2, NCOA5, NDST4, NEB, NEDD4, NEFM, NEK3, NEMP2, NET1, NFKBIZ, NIPAL3, NKX2-2, NLGN4Y, NLRP14, NLRP2, NLRP7, NMNAT3, NNAT, NOD2, NOMO3, NOTCH2, NOVA1, NPR3, NPTX2, NPY, NR2F2, NR3C2, NR6A1, NSD1, NSUN7, NTM, NTN1, NTRK2, NUDT16, NUDT7, NUP62CL, NWD2, NXPH1, OAS1, OAS2, OAS3, OASL, OCLN, ODAD2, OLFML3, OLIG2, OPHN1, OPRK1, OSBPL10, OSMR, OSR2, P4HA3, PABIR2, PABPC4L, PAIP2B, PAPLN, PARP12, PARP14, PARP9, PARVA, PAX2, PAX5, PAX7, PCCA, PCDH11Y, PCDHGA3, PCLO, PCOLCE2, PDE7B, PDGFRA, PDZD2, PEA15, PEAR1, PFKFB3, PGM1, PGR, PHF11, PHKA1, PHOX2B, PHYH, PIK3AP1, PIK3R3, PITX2, PLAAT5, PLBD1, PLCD4, PLD1, PLEKHA2, PLS3, PLSCR1, PLSCR5, POGLUT3, POSTN, POU3F1, POU5F1B, PPARA, PPARGC1B, PPFIBP1, PPP1R14C, PPP1R3B, PRAME, PRDM1, PRDM13, PRDM14, PRDM5, PRELID2, PRKCH, PRKCQ, PRND, PROSER2, PRRG3, PRRG4, PRSS16, PRTG, PSPC1, PTER, PTGER2, PTGES, PTGR1, PTGS1, PTN, PTPN14, PTPN3, PTPRT, QNG1, RALBP1, RARB, RASGEF1A, RAX, RBM43, RCAN1, RDM1, REL, RELN, REN, RERG, RGMB, RGS1, RGS6, RHOJ, RIBC2, RIGI, RMI2, RNF125, RNF135, RNF150, RNF213, RNF5, RORA, RPL39L, RPS4Y1, RRS1, RSAD2, RSPO2, RSU1, RUNX1T1, RUNX2, RYR3, SACK1B, SALL4, SAMD9, SAMHD1, SCG2, SCG5, SCGB3A2, SCN4B, SCNN1A, SDC4, SDHAF4, SELENOV, SERINC5, SERPINB1, SERPINB9, SERPINI1, SFPQ, SFT2D2, SGPP2, SHE, SHFL, SHH, SHISA2, SHISA3, SHISA9, SIAH3, SIM1, SIX3, SKAP2, SKOR1, SKOR2, SLC12A6, SLC16A10, SLC19A3, SLC1A3, SLC22A15, SLC24A1, SLC25A43, SLC29A1, SLC30A4, SLC35D2, SLC4A10, SLC6A1, SLC6A13, SLC6A5, SLC7A7, SLC7A9, SLC9A2, SLCO1A2, SLFN13, SMARCA2, SMCO3, SMIM43, SORL1, SOST, SP100, SP110, SP6, SP8, SPARCL1, SPECC1, SPINK5, SPON1, SPP1, SPTLC3, SPTSSB, SRGAP2B, ST6GAL1, STAG3, STAT1, STAT5A, STEAP2, STK26, STK32A, STON1, STX17, STXBP6, SUCLG2, SULF1, SULT1C4, SVEP1, SWAP70, SYNE2, SYNM, SYNPO2, SYTL5, TAC1, TBC1D1, TBX4, TCEA3, TCFL5, TCP11L2, TDO2, TEC, TEK, TEKT1, TESMIN, TEX15, TFAP2A, TFAP2B, TFCP2L1, TFPI, TGFBI, TGFBR3, THBD, THBS1, TJP2, TKTL1, TLL2, TM4SF1, TM4SF18, TMBIM1, TMC5, TMEM119, TMEM132B, TMEM150C, TMEM154, TMEM158, TMEM26, TMEM35B, TMOD1, TMPRSS15, TMSB4Y, TNFAIP3, TNFAIP6, TNFRSF11A, TNFSF9, TPD52L1, TRAF5, TRANK1, TRIM14, TRIM22, TRIM25, TRIM38, TRIM6, TRIM60, TRIM71, TRIM9, TRIML2, TRPC6, TRPM3, TTC39B, TTC6, TTN, TTR, TUB, TUBB, TWIST1, TWIST2, TXNIP, TXNRD3, TYRP1, UBE2QL1, UBXN10, UCP3, UGT8, USP18, USP44, USP9Y, UTRN, UTY, VAT1L, VCL, VENTX, VRK2, VSIG10, VWDE, WDHD1, WDR72, WIF1, WIPF3, WNK1, WNT8A, WNT8B, XAF1, XKR5, XKR6, XRRA1, ZBTB37, ZBTB7C, ZC2HC1C, ZC3HAV1, ZFP42, ZFY, ZFYVE16, ZIC4, ZMAT4, ZNF101, ZNF185, ZNF217, ZNF391, ZNF438, ZNF516, ZNF563, ZNF600, ZNF728, ZNF729, ZNF804A, ZNRF3, ZPLD1, ZYG11A
Column: 13578_2022_754_MOESM4_ESM.xlsx-Neurons-Gene_name; 13578_2022_754_MOESM7_ESM.xlsx-common_RNA-Seq_tissues-neurons_3

Genes (13): ADAM23, CYP7B1, GLDC, HERC5, MME, NR4A3, NTN1, PARP14, PLD1, PLSCR1, SERINC5, SPG7, STK17B
Column: 13578_2022_Article_754.nxml--Gene_symbol
Caption: A comparison of all the DEGs (p-value < 0.05, absolute log**2**)  The five protein-coding genes that were found to be differentially-expressed in all three tissues of patients with SA (iPSC-derived neurons, FCLs and LCLs)C1orf115DOCK9TMEM132BCYB5R2GLDC

Genes (5): C1orf115, CYB5R2, DOCK9, GLDC, TMEM132B
Column: 13578_2022_Article_754.nxml--Gene_name; 13578_2022_754_MOESM7_ESM.xlsx-common_RNA-Seq_tissues-Unnamed_0

Genes (12): ADAM23, CYP7B1, GLDC, HERC5, MME, NTN1, PARP14, PLD1, PLSCR1, SERINC5, SPG7, STK17B
Column: 13578_2022_754_MOESM7_ESM.xlsx-qPCR_validation-Unnamed_0; 13578_2022_754_MOESM5_ESM.xlsx-Sheet1-Unnamed_0
Caption: of SA affected individuals, generated a list of common DEGs presented in Additional file **7**  Additional file 7. Common DEGs between the three cell lines. The file contains the common DEGs between the three cell lines and also between each pair of cell lines

Genes (38): AMOT, BHLHE41, BST2, CABYR, CD44, CD9, CEACAM1, DGKG, DIXDC1, EPHB1, HDAC9, HGF, L1TD1, MEIS2, MET, MTARC2, NET1, NLRP14, NOTCH2, PAX5, PIK3AP1, PRRG4, PRSS16, PTGER2, PTPN14, RGMB, RGS6, SERPINB1, SLC35D2, SLC7A7, STAG3, STAT5A, SYNM, SYNPO2, TMBIM1, WDHD1, ZNF391, ZYG11A
Column: 13578_2022_754_MOESM7_ESM.xlsx-common_RNA-Seq_tissues-Unnamed_11

Paper: PMC8917697 (part 2 of 3)
